Source: Rummagene, which extracts columns of genes from supplementary tables. Genes are given as human symbols even where the study used another organism, and not in the table's order.

Genes (6): ACTA2, SPARC, COL1A1, FN1, HDAC4, TNC
Column: fcell-11-1196023.nxml--Target_gene
Caption: United States with the oligonucleotides. The oligonucleotides used in this study are listed in **Table 1**  Oligonucleotide sequences used in real-time PCR analyseshRPLP0HDAC4FN1TNCACTA2SPARCCOL1A1hBMP2hBMP4hBMP6

Paper: PMC10189147
